Paper: PMC10006213
Gene lists read by software from the paper's tables and supplementary files (Rummagene). Names were converted to human gene symbols, whatever the organism studied; row order is not kept.

Column: 41416_2022_2120_MOESM3_ESM.docx-1-Name_of_antibody
Caption: based on their assessment in addition to the criteria proposed by Mandelker et al. [**1**]  Supplementary tables
Genes (8): PMS2, MLH1, AR, BCL2, EGFR, MSH6, MSH2, CD274
